Source: Rummagene, which extracts columns of genes from supplementary tables. Genes are given as human symbols even where the study used another organism, and not in the table's order.

Genes (10): DGAT1 CD36 ACSL1 HADH PDK4 ACAT1 ACSL3 ACADVL BSCL2 SLC27A6
Column: v1.xml-Table_2-Unnamed_0

Paper: PMC9075772
